Gene lists read by software from the paper's tables and supplementary files (Rummagene). Names were converted to human gene symbols, whatever the organism studied; row order is not kept.

Genes (9): SAT1, SLC7A11, LPCAT3, ACSL4, ALOX15B, SLC3A2, TFRC, GPX4, ALOX15
Column: oncotarget-16-28750-s001.pdf-1-Gene

Genes (7): SLC39A8, NCOA4, SLC39A14, VDAC3, NOX1, VDAC2, MAP1LC3B
Column: oncotarget-16-28750-s001.pdf-2-DMT1

Paper: PMC12196323
